Paper: PMC9596917
Source: Rummagene, which extracts columns of genes from supplementary tables. Genes are given as human symbols even where the study used another organism, and not in the table's order.

Column: fnmol-15-1028125.nxml--Subtypes
Caption: cochlea, their functions, their relationship with hearing loss, and their potential therapeutic directions (Tables 1–**5**)  Class F GPCRs relevant to cochleaFZD1FZD2FZD3FZD4FZD6FZD9SMO
Genes (7): FZD9 FZD6 FZD2 FZD3 SMO FZD1 FZD4

Column: Table_1.XLSX-Feuil1-GPCRs_in_cochlea
Caption: of 30 GPCRs functioning in the cochlea have been successfully resolved (Figures 2, 3; **Supplementary Table 1**)  Click here for additional data file
Genes (34): EDNRB APLNR CXCR4 S1PR2 ADCYAP1R1 VIPR1 LGR4 S1PR3 SMO CCR7 DRD2 FZD2 FZD9 DRD5 S1PR1 CELSR1 LGR5 CRHR1 CALCRL CX3CR1 LGR6 GPR26 TSHR ADGRA3 AVPR2 CRHR2 FZD1 GPR156 ADGRV1 FZD6 CCR2 DRD1 DRD4 FZD4

Column: Table_1.XLSX-Feuil1-functional_in_the_cochlea
Caption: of 30 GPCRs functioning in the cochlea have been successfully resolved (Figures 2, 3; **Supplementary Table 1**)  Click here for additional data file
Genes (23): CCR7 LGR5 CX3CR1 CELSR1 CALCRL FZD2 FZD9 CRHR1 CXCR4 LGR4 GPR156 VIPR1 APLNR ADCYAP1R1 TSHR FZD6 CRHR2 S1PR2 AVPR2 EDNRB FZD4 SMO ADGRV1

Column: Table_1.XLSX-Feuil1-functional_in_the_cochlea_speculated_or_unproven
Caption: of 30 GPCRs functioning in the cochlea have been successfully resolved (Figures 2, 3; **Supplementary Table 1**)  Click here for additional data file
Genes (8): LGR6 S1PR3 DRD2 GPR26 S1PR1 DRD5 DRD1 DRD4

Column: Table_1.XLSX-Feuil1-associated_with_hearing_loss
Caption: of 30 GPCRs functioning in the cochlea have been successfully resolved (Figures 2, 3; **Supplementary Table 1**)  Click here for additional data file
Genes (20): TSHR DRD2 CRHR2 CALCRL AVPR2 CX3CR1 GPR156 CXCR4 S1PR2 ADGRV1 CRHR1 FZD4 DRD1 APLNR EDNRB DRD4 ADCYAP1R1 DRD5 SMO LGR5

Column: Table_1.XLSX-Feuil1-involved_in_hearing_protection
Caption: of 30 GPCRs functioning in the cochlea have been successfully resolved (Figures 2, 3; **Supplementary Table 1**)  Click here for additional data file
Genes (8): APLNR ADCYAP1R1 AVPR2 S1PR2 CXCR4 CCR7 CRHR2 CX3CR1

Column: Table_1.XLSX-Feuil1-resolved_the_protein_structure
Caption: of 30 GPCRs functioning in the cochlea have been successfully resolved (Figures 2, 3; **Supplementary Table 1**)  Click here for additional data file
Genes (20): S1PR3 S1PR2 S1PR1 CRHR2 DRD4 EDNRB APLNR SMO DRD2 TSHR VIPR1 AVPR2 CX3CR1 ADCYAP1R1 DRD1 FZD4 CXCR4 CRHR1 CALCRL CCR7
